Paper: PMC10231643 (part 7 of 8)
Source: Rummagene, which extracts columns of genes from supplementary tables. Genes are given as human symbols even where the study used another organism, and not in the table's order.

Column: Table_3.XLSX-REGULATED_GENES-Unnamed_12
Caption: in entorhinal cortex (Supplementary Table 2); 2,196 changes in gray matter of temporal cortex (**Supplementary Table 3**)  Click here for additional data file
Genes (1646): AASS, ABCA8, ABHD1, ABHD11, ABHD14B, ABL2, ABTB2, ACACB, ACADS, ACAN, ACBD3, ACBD4, ACOT11, ACOT2, ACOX2, ACP2, ACSBG1, ACSF2, ACSL1, ACSS1, ACTR1B, ACVR2B, ACY3, ADAM17, ADAM19, ADAMTS10, ADAMTS13, ADAMTS2, ADAMTS9, ADAT2, ADCK1, ADCY4, ADGRL4, ADGRV1, ADHFE1, ADIRF, ADM, ADRA2B, ADSS1, AEBP1, AEBP2, AFF1, AFF4, AGAP1, AGO2, AGO3, AGPS, AGT, AHR, AHSA1, AJAP1, AK8, AK9, AKAP6, AKR1A1, AKR1C1, AKR1C2, AKR7A3, AKR7L, ALCAM, ALDH1A1, ALDH3A2, ALDH4A1, ALDH7A1, ALKBH6, ALOX5AP, AMD1, AMDHD2, AMT, ANGPT2, ANKH, ANKMY1, ANKRD12, ANKRD34C, ANKRD37, ANO6, AOC3, AP1AR, AP1G1, AP3M1, AP4E1, AP5S1, APAF1, APC, APCDD1, API5, APOBEC3G, APOM, APPBP2, APPL1, APRT, AQP5, AQP6, AR, ARCN1, ARFGEF3, ARG2, ARHGAP1, ARHGAP12, ARHGAP24, ARHGAP6, ARHGEF12, ARHGEF6, ARHGEF7, ARID4A, ARID5B, ARIH1, ARK2N, ARL16, ARL5A, ARMC12, ARMCX4, ARMH1, ARRDC1, ARSI, ARSK, ARSL, ARVCF, ASAP1, ASB7, ASCL1, ASL, ASMTL, ASXL2, ATAD3A, ATAD3B, ATF1, ATF2, ATF3, ATF6, ATG2A, ATG2B, ATL3, ATP10A, ATP11A, ATP11B, ATP11C, ATP13A4, ATP1B2, ATP1B3, ATRX, AZIN2, B9D1, BACH2, BBOX1, BBS9, BBX, BCAT1, BCKDHB, BCKDK, BCL7C, BCLAF1, BEND4, BEND7, BEST4, BHMT2, BLM, BMAL1, BMP2, BMP7, BMPR2, BOC, BRD4, BRI3BP, BRME1, BRWD3, BTN2A1, BTNL9, BUB3, C12orf60, C16orf46, C16orf86, C16orf89, C17orf113, C18orf54, C1orf122, C1orf159, C20orf203, C21orf58, C22orf23, C2CD2, C2orf42, C2orf81, C2orf92, C5, C5AR1, C9orf40, C9orf50, CA14, CA4, CAB39, CABLES1, CACYBP, CALCRL, CALD1, CAMSAP2, CAND1, CAPN7, CAPRIN1, CARNMT1, CARNS1, CAST, CATSPERQ, CAVIN3, CBL, CBLB, CBLL1, CCDC117, CCDC126, CCDC149, CCDC191, CCDC24, CCDC62, CCDC71, CCDC77, CCDC78, CCDC88C, CCN1, CCNL2, CCNT1, CCP110, CCR10, CCS, CCSER2, CCT4, CCT5, CCT6A, CCT6B, CD163, CD248, CD274, CD2AP, CD44, CD47, CD93, CDH1, CDH19, CDK12, CDK5RAP3, CDK6, CDNF, CDPF1, CDT1, CEBPG, CEMIP2, CENPW, CEP120, CEP126, CEP131, CEP135, CEP164, CEP85L, CEP97, CEPT1, CERCAM, CERS6, CERT1, CES2, CES3, CES4A, CFAP210, CFAP410, CFAP70, CFAP74, CFAP97, CFP, CHADL, CHCHD6, CHDH, CHEK1, CHID1, CHLSN, CHMP6, CHORDC1, CHRNA5, CHST7, CHTF18, CIB2, CILK1, CIRBP, CKMT2, CKS2, CLBA1, CLCN4, CLEC3B, CLIC2, CLINT1, CLMB, CLMN, CLMP, CLN8, CLTCL1, CLVS1, CMTM5, CNDP1, CNOT4, CNOT6, CNOT6L, CNST, COBL, COL20A1, COL28A1, COL7A1, COL9A3, COMMD4, COMTD1, COPE, COPS2, COPZ2, CORO1C, CORO6, COX4I2, COXFA4L2, CPD, CPM, CPNE6, CPS1, CPT2, CRABP1, CRACR2B, CRB1, CREB1, CREB3L4, CREBBP, CREBRF, CRELD2, CRIP2, CRIP3, CRK, CRY1, CRYL1, CRYZ, CSNK1G3, CSRNP2, CST3, CTCF, CTDSP1, CTHRC1, CTNNBIP1, CTSH, CTSO, CTTNBP2, CTXND1, CUEDC1, CX3CR1, CXCL8, CYB561D2, CYB5D2, CYB5R1, CYB5R3, CYBC1, CYGB, CYLD, CYP11A1, CYP2C8, D2HGDH, DALRD3, DAP, DBF4B, DCAF10, DCAF17, DCP1A, DCPH1, DCTN4, DCTN5, DDX18, DDX21, DDX28, DDX3X, DDX6, DDX60, DEAF1, DEGS2, DEK, DENND11, DENND4A, DENND5B, DENND6B, DHFR2, DHODH, DHRS12, DHX15, DHX58, DIP2B, DIS3, DIXDC1, DLG1, DLG2, DMD, DMGDH, DMKN, DNAH7, DNAJA1, DNAJA4, DNAJB1, DNAJB4, DNAJB6, DNAJC3, DNMT3B, DNPH1, DPH6, DR1, DRAM1, DRC1, DRC11, DRC3, DRD4, DSE, DSEL, DSTYK, DUS2, DUSP1, DUSP16, DUSP19, DYRK1A, DYRK1B, EARS2, ECHDC2, EDEM3, EDIL3, EEFSEC, EFCAB11, EFEMP1, EFEMP2, EFHB, EIF2AK2, EIF2AK3, EIF4E, EIF4E3, EIF4G2, EIF5, ELF1, ELL2, ELOVL6, EMID1, ENAH, ENDOU, ENHO, ENOX1, ENPP4, ENTPD2, ENTPD4, EPHA10, EPHX2, EPS15, ERBB2, ERC1, ERCC6L2, ERLN, ERMARD, ERMP1, ERO1B, ESYT3, ETFB, ETNK1, ETNPPL, ETS1, EXD3, EXOC5, EXTL1, EYA3, EYA4, FAAH, FAAP100, FAAP20, FADS2, FAH, FAHD2B, FAM117B, FAM135B, FAM13B, FAM149A, FAM151B, FAM167A, FAM167B, FAM169A, FAM174B, FAM181A, FAM199X, FAM227B, FAN1, FANCC, FANCG, FATE1, FBXO15, FBXO36, FBXO5, FBXW11, FCGR2A, FCGR2B, FER, FGF22, FGFR1OP2, FGFR3, FGGY, FGL1, FHDC1, FIGN, FIGNL2, FITM2, FJX1, FKBP10, FKBP4, FLT1, FMO4, FNDC3B, FNIP2, FOLH1, FOLR2, FOS, FOXK1, FOXN3, FOXP1, FPGS, FRMD5, FUBP1, FUOM, FUS, FUZ, FXR1, FXYD1, FYTTD1, G2E3, G3BP1, G6PC3, GABPA, GABPB1, GALE, GALK1, GALT, GAMT, GAN, GAPVD1, GAREM1, GAS2, GATAD2B, GBE1, GBP1, GCDH, GCNA, GDAP2, GDPD2, GEM, GFPT2, GGACT, GGT5, GGTA1, GIPC1, GIPR, GKAP1, GLB1L, GLB1L2, GLI3, GLMP, GNAQ, GNB4, GNL3L, GOLGA3, GOLGB1, GOLT1A, GOPC, GPAA1, GPATCH2, GPATCH2L, GPD1, GPR137C, GPR143, GPR180, GPR37L1, GPRC5C, GPRIN3, GPT, GPT2, GPX7, GRB10, GRIN2C, GSAP, GSPT1, GSS, GSTA4, GSTM5, GSTZ1, GTF2A1, GTF2E2, GUCA1B, GUCY1A1, GUCY1A2, GXYLT1, H2AC25, H2BC26, HACD2, HAP1, HAPSTR1, HBB, HBG2, HBQ1, HCFC1, HDX, HECA, HELZ, HEMK2, HEPH, HERC3, HES5, HES6, HEXD, HFM1, HGD, HGSNAT, HIBCH, HINT2, HIP1, HIPK1, HIPK3, HIVEP3, HK2, HLA-DRB5, HMBOX1, HMGB3, HMGCL, HNRNPC, HNRNPH3, HNRNPLL, HSD17B8, HSDL2, HSP90AA1, HSP90AB1, HSP90B1, HSPA1L, HSPA4, HSPA4L, HSPA5, HSPA8, HSPB1, HSPD1, HSPH1, HTR1B, HYCC1, ICAM3, ICAM5, ID1, IDH2, IDNK, IDUA, IFI27, IFI27L2, IFI35, IFI6, IFIH1, IFNAR1, IFT52, IGDCC3, IGF1R, IGFL4, IKBIP, IKZF2, IKZF5, IL10RA, IL11RA, IL17D, IL17RC, IL1B, INCA1, ING1, INHA, INKA1, INO80D, INSM1, INSR, INSYN2B, INTS14, INTS7, IPO7, IQGAP1, IRAK2, IRAK3, ISG15, ITCH, ITGA10, ITGA2B, ITGA8, ITGAV, ITGB3BP, ITGB8, ITSN2, IZUMO4, JADE2, JHY, JMJD4, JMJD6, JMY, KAT6A, KBTBD12, KCNE4, KCNJ8, KCTD15, KDM5A, KDM7A, KHDRBS3, KIAA1755, KIAA1958, KIDINS220, KIF11, KIF1B, KIF5B, KIF5C, KLF6, KLF7, KLHDC9, KLHL13, KLHL18, KLHL3, KLHL35, KLHL7, KLHL8, KLK5, KLRG1, KMT2E, KNTC1, KPNA3, KPNA6, KRABD3, KRR1, KSR2, L3MBTL3, LAMP2, LAPTM5, LARP4, LATS1, LCA5, LCN12, LCOR, LCORL, LDB3, LDHD, LFNG, LGI4, LHPP, LIFR, LILRA4, LIMCH1, LIMD1, LIMD2, LIMS1, LIMS2, LIN7B, LIN9, LIX1, LMAN1, LMF1, LNPEP, LONRF3, LOXL1, LPAR3, LPCAT3, LPGAT1, LRIF1, LRIG1, LRRC24, LRRC37A3, LRRC43, LRRC51, LRRC58, LRRC75B, LSR, LY6H, LYPLAL1, LYRM9, LYSMD3, LYST, LZIC, MAFF, MAGEE2, MALT1, MAMSTR, MAN1B1, MAN2C1, MANEA, MAP10, MAP3K1, MAP3K13, MAP3K2, MAP3K7, MAPRE2, MAPT, MARCHF8, MASP1, MAT2A, MATN3, MBNL1, MCCC2, MCF2L2, MCU, MDK, MECP2, MECR, MED1, MED13, MED29, MEGF10, MEGF6, MEGF9, MEI1, MEIS3, METRN, METTL15, METTL16, METTL22, METTL27, MFAP3, MFAP4, MGA, MGAT4A, MGAT4C, MGAT5, MGMT, MIER1, MIER3, MIF4GD, MINDY2, MIS18BP1, MITF, MKLN1, MKNK2, MLC1, MLLT3, MMAA, MMD2, MMP28, MOB1A, MOB3C, MORC3, MOSPD1, MOSPD3, MPHOSPH9, MPND, MPZL1, MPZL2, MRC2, MROH8, MSANTD4, MSR1, MST1, MT1A, MTCL2, MTDH, MTF1, MTFR1, MTHFD2, MTHFD2L, MTMR2, MTRF1L, MTRR, MXD3, MXRA8, MYBL1, MYCT1, MYH15, MYL3, MYL5, MYO10, MYO15B, MYO9A, MYORG, N4BP1, N4BP2L1, NAA15, NAA40, NAMPT, NAPEPLD, NAPRT, NAV1, NBN, NCAN, NCBP1, NCOA3, NCOA4, NCOA6, NCOA7, NDRG2, NDUFA7, NDUFAF3, NEDD4, NEK3, NEK8, NENF, NES, NEU4, NEXN, NFASC, NFATC3, NFIB, NFIC, NFIL3, NFKB1, NGFR, NHLRC1, NHLRC2, NHSL1, NIT2, NKAPL, NKX3-1, NME9, NMRAL1, NOL6, NOXA1, NPB, NPC1, NPC1L1, NPEPPS, NPNT, NPTX2, NPY2R, NQO1, NR1D2, NR2C2, NR3C1, NR4A2, NRBP2, NRSN2, NSD3, NT5C, NT5M, NTNG2, NTSR2, NUDT18, NUDT9, NUFIP2, NUP50, NUP58, NXPE3, OAS1, OBSL1, OGFOD3, OGFRL1, OLFML2A, OLFML3, OMD, OPALIN, OPLAH, OR7D2, ORAI3, ORC4, OSGEP, OSGIN1, OSGIN2, OTUD4, OTUD6B, OTULIN, OXLD1, P2RY12, P2RY13, P4HA1, P4HA2, PAG1, PAK2, PALS1, PALS2, PAMR1, PANK1, PAPLN, PAPOLA, PAPOLG, PAQR3, PAWR, PBLD, PBRM1, PBX1, PBX3, PBXIP1, PCBD2, PCDH18, PCDH9, PCED1B, PCF11, PCGF5, PCK2, PDE4DIP, PDE6B, PDGFRA, PDIA6, PDLIM2, PDPR, PDS5A, PDS5B, PDXDC1, PDZD8, PDZRN4, PEBP4, PELI1, PELI2, PEMT, PEX10, PEX11G, PEX12, PEX16, PEX5L, PEX7, PGAP1, PGAP3, PGGHG, PGM2, PHAX, PHC3, PHF3, PHF6, PHIP, PHKG1, PIAS1, PIGZ, PIH1D1, PIH1D2, PIK3AP1, PIK3CA, PIK3CG, PIKFYVE, PIM3, PINLYP, PJVK, PKN2, PLA2G4C, PLA2G6, PLAAT4, PLAC9, PLAUR, PLCB4, PLCD3, PLD1, PLD2, PLD4, PLEKHA1, PLEKHA3, PLEKHG4, PLEKHH1, PLEKHH2, PLEKHM3, PLOD3, PLPP3, PLPPR1, PLS1, PLTP, PLXDC2, PNLDC1, PNMT, PNPLA7, POGK, POGLUT2, POLD4, POLDIP3, POLL, POLM, POMK, POP5, POPDC1, POPDC3, POU2AF3, PPAT, PPCDC, PPFIBP1, PPID, PPM1A, PPM1D, PPM1K, PPOX, PPP1R12A, PPP1R12B, PPP1R14A, PPP1R15A, PPP1R15B, PPP1R1B, PPP1R35, PPP1R3B, PPP1R9A, PPP2R2A, PPP4R2, PPP4R3A, PPP4R3B, PRDM10, PRKAR1A, PRODH, PRP4K, PRR18, PRR22, PRR7, PRRC2C, PRSS27, PRSS35, PRUNE2, PSD2, PSD4, PSKH1, PSMB10, PTAR1, PTCH2, PTEN, PTGES3, PTGS2, PTN, PTP4A1, PTP4A3, PTPN11, PTPRJ, PTRH1, PUM2, PURG, PUS3, PUS7L, PYCR2, PYCR3, PYDC1, PYGO1, QARS1, QDPR, RAB29, RAB36, RAB39A, RAB8B, RABEP1, RAD50, RAD52, RAD9A, RALGPS1, RAMP2, RANBP2, RANBP6, RAPGEF5, RARRES1, RASAL1, RASL10A, RASSF2, RASSF8, RB1, RBBP5, RBM12B, RBM15, RBM27, RBM3, RBM41, RBMS2, RBP1, RC3H1, RC3H2, RCC2, RCOR1, REEP6, REL, RELA, REM2, REPS1, REX1BD, RFX2, RFX4, RFXANK, RGS1, RGS11, RGS16, RGS2, RGS20, RHBDL1, RHBDL2, RHCE, RHOT1, RHOT2, RHPN1, RHPN2, RIC8B, RICTOR, RIDA, RIF1, RIN1, RLBP1, RLF, RMND5A, RNASE1, RNASEL, RNF111, RNF126, RNF145, RNF152, RNF168, RNF169, RNF2, RNF207, RNF215, RNF32, RNF43, RNF6, RNLS, RO60, ROBO3, ROCK1, ROGDI, RORA, RPRD1A, RPRD2, RPS6KB1, RPS6KL1, RRAD, RRP15, RSAD1, RSBN1, RSPO4, RTN4RL2, RTP4, RUSF1, RYR3, S100A1, S100A13, S100B, S100PBP, SACK1H, SACM1L, SACS, SAMD10, SAMD8, SAMHD1, SAPCD2, SARDH, SASS6, SC5D, SCARB2, SCART1, SCNN1D, SCPEP1, SCRG1, SCRN2, SCUBE2, SCYL2, SDC3, SDS, SEC14L6, SELENBP1, SELL, SEMA3B, SEMA3E, SEMA3F, SEMA7A, SENP5, SERPINA5, SERPINE1, SESN2, SETD7, SFT2D2, SFXN2, SFXN5, SH3PXD2B, SHARPIN, SHISA4, SHISA7, SHISA8, SHPRH, SHQ1, SIK2, SIPA1L2, SIRT1, SIRT4, SIX5, SLAIN2, SLC12A2, SLC13A3, SLC13A5, SLC15A2, SLC16A1, SLC16A11, SLC18B1, SLC22A6, SLC24A2, SLC25A18, SLC25A24, SLC25A30, SLC25A35, SLC25A45, SLC27A3, SLC2A10, SLC2A3, SLC30A4, SLC35B2, SLC35E3, SLC35F3, SLC35H1, SLC37A4, SLC38A2, SLC38A3, SLC38A5, SLC39A4, SLC44A2, SLC48A1, SLC49A3, SLC49A4, SLC68A1, SLC6A11, SLC6A12, SLC8B1, SLC9A3, SLCO1C1, SLK, SLMAP, SLX4, SMAD5, SMARCA5, SMARCC1, SMC1A, SMC4, SMG1, SMG7, SMIM45, SMNDC1, SMO, SNAPC3, SNIP1, SNORC, SNRNP48, SNTA1, SNX16, SNX22, SNX27, SOAT1, SOCS7, SOD3, SORCS2, SORT1, SOS1, SOX17, SP4, SPAG8, SPART, SPAST, SPATA20, SPIN1, SPIRE1, SPMIP6, SPON1, SPOPL, SPPL2B, SPR, SPRED1, SPRN, SRBD1, SRD5A3, SREBF1, SREK1, SRGAP1, SRGN, SRPK1, SRPK2, SRSF10, SSH1, SSH2, SSPN, ST13, ST6GALNAC1, STAG1, STAG2, STAM2, STARD7, STIP1, STK33, STK38L, STKLD1, STOX2, STX6, SUCLG2, SUGCT, SUGT1, SURF1, SUV39H2, SVEP1, SWAP70, SYNC, SYNCRIP, SYNE4, SYNM, SYNRG, SYT14, TAF1A, TAF3, TAF6L, TANC1, TANC2, TAOK1, TARBP1, TARDBP, TARS1, TBC1D13, TBC1D23, TBC1D8B, TBL3, TBPL1, TC2N, TCEA2, TCEAL9, TCF12, TCF19, TCF4, TCP1, TCTA, TEAD4, TEDC2, TEKTIP1, TENT4B, TFAP2C, TFDP2, TFPI, THAP10, THAP2, THBS3, THNSL2, THPO, THUMPD1, TIAL1, TIFA, TIPARP, TIRAP, TLCD1, TLK2, TM4SF18, TM7SF2, TM9SF3, TMCC1, TMCC3, TMCO4, TMED5, TMEM106B, TMEM125, TMEM129, TMEM134, TMEM168, TMEM175, TMEM184C, TMEM208, TMEM222, TMEM223, TMEM235, TMEM245, TMEM33, TMEM52, TMEM81, TMEM87A, TMEM88, TMEM94, TMOD2, TMOD3, TMPO, TMPRSS5, TMTC3, TMX1, TNFAIP3, TNFRSF10A, TNFRSF10D, TNFRSF12A, TNFRSF14, TNFSF10, TNKS, TNKS2, TNPO1, TNPO3, TNRC6B, TNS1, TNS2, TOGARAM1, TOP1, TOR1AIP2, TP53BP1, TPBGL, TPPP3, TPR, TPSB2, TRAF6, TRAIP, TRAPPC6A, TRIM2, TRIM22, TRIM25, TRIM45, TRIM47, TRIM5, TRIM52, TRIP11, TRIP12, TRMT13, TRMT1L, TRPC5, TRPM7, TRPT1, TRPV6, TSLIG2, TSPAN15, TSPAN4, TST, TTBK2, TTC12, TTC21A, TTC8, TTL, TTPA, TTYH1, TUBGCP4, TULP4, TXLNG, TXNDC5, TXNRD1, TYW2, TYW3, UBA7, UBE2D3, UBN1, UBP1, UBQLN1, UBXN2A, UBXN2B, UBXN7, UGCG, UHRF2, UPF2, USF3, USH1C, USP12, USP18, USP31, USP32, USP37, USP45, USP8, VAMP4, VEZF1, VPREB3, VPS13D, VPS33B, VWA3A, WAC, WASHC4, WASL, WDCP, WDR33, WDR36, WDR54, WDR76, WDR90, WDR97, WDSUB1, WIF1, WNT7B, WWC2, WWP1, XAF1, XBP1, XIAP, XPO1, XRCC1, XRCC3, XRN1, YBX3, YES1, YIF1A, YOD1, YTHDF3, YWHAQ, ZBTB1, ZBTB10, ZBTB11, ZBTB16, ZBTB37, ZBTB38, ZBTB40, ZBTB41, ZBTB44, ZC2HC1C, ZC3H12C, ZC3H15, ZC3H8, ZCCHC2, ZDHHC12, ZDHHC20, ZFAND1, ZFC3H1, ZFR, ZFX, ZIC5, ZKSCAN8, ZMAT1, ZMPSTE24, ZMYM4, ZMYND12, ZMYND15, ZMYND8, ZNF121, ZNF141, ZNF146, ZNF221, ZNF234, ZNF24, ZNF292, ZNF296, ZNF317, ZNF318, ZNF334, ZNF33A, ZNF33B, ZNF354C, ZNF385D, ZNF398, ZNF420, ZNF426, ZNF429, ZNF431, ZNF44, ZNF446, ZNF460, ZNF483, ZNF486, ZNF491, ZNF507, ZNF510, ZNF517, ZNF565, ZNF569, ZNF575, ZNF585A, ZNF596, ZNF614, ZNF615, ZNF623, ZNF638, ZNF644, ZNF652, ZNF688, ZNF713, ZNF717, ZNF76, ZNF770, ZNF772, ZNF783, ZNF784, ZNF789, ZNF800, ZNF808, ZNF81, ZNF844, ZNF845, ZNF852, ZNF91, ZNG1F, ZNRF3, ZRANB2, ZSCAN1, ZSCAN31

Column: Table_3.XLSX-PATHWAY_ANALYSIS_KEGG-Unnamed_3
Caption: in entorhinal cortex (Supplementary Table 2); 2,196 changes in gray matter of temporal cortex (**Supplementary Table 3**)  Click here for additional data file
Genes (495): AASS, ABL2, ACACB, ACADS, ACOT2, ACOX2, ACP2, ACSBG1, ACSL1, ACSS1, ACVR2B, ADAM17, ADCY4, ADRA2B, ADSS1, AFF1, AGAP1, AGPS, AHR, AK8, AK9, AKR1A1, ALDH1A1, ALDH3A2, ALDH4A1, ALDH7A1, AMD1, AMDHD2, AMT, ANGPT2, AOC3, AP1G1, APAF1, APC, APOBEC3G, APPL1, APRT, AR, ARG2, ARHGEF12, ARHGEF6, ARHGEF7, ASAP1, ASL, ATF1, ATF2, ATF3, ATF6, ATP1B2, ATP1B3, AZIN2, BBOX1, BCAT1, BCKDHB, BHMT2, BMAL1, BMP2, BMP7, BMPR2, BOC, BUB3, C5, CA14, CA4, CAB39, CALCRL, CALD1, CARNMT1, CARNS1, CBL, CBLB, CCNT1, CD44, CDH1, CDK6, CEBPG, CEPT1, CERS6, CFP, CHDH, CHEK1, CHMP6, CKMT2, CKS2, CLTCL1, CNDP1, CNOT4, CNOT6, CNOT6L, COL9A3, COX4I2, COXFA4L2, CPS1, CPT2, CRB1, CREB1, CREB3L4, CREBBP, CRK, CRY1, CRYL1, CSNK1G3, CXCL8, CXCR4, CYB5R1, CYB5R3, CYLD, CYP11A1, CYP2C8, CYP2D7, DCP1A, DDX3X, DDX6, DEGS2, DHFR2, DHODH, DHX58, DIS3, DLG1, DLG2, DMGDH, DNAJA1, DNAJB1, DNAJC3, DNMT3B, DRD4, DSE, DUSP1, DUSP16, EARS2, EDEM3, EIF2AK2, EIF2AK3, EIF4E, ELOVL6, ENAH, EPHX2, EPS15, ERBB2, ERC1, ERO1B, ETNK1, ETNPPL, ETS1, EXTL1, FADS2, FAH, FBXW11, FCGR2A, FCGR2B, FER, FGF22, FGFR3, FKBP4, FLT1, FNIP2, FOLH1, FOLR2, FOS, FPGS, FUS, G6PC3, GALE, GALK1, GALT, GAMT, GBE1, GBP1, GCDH, GFPT2, GGT5, GLI3, GNAQ, GNB4, GPAA1, GPD1, GPT, GPT2, GPX7, GRB10, GSPT1, GSS, GSTA4, GSTM5, GSTZ1, GTF2A1, GTF2E2, GUCY1A1, GUCY1A2, H2AC25, H2BC26, H2BC5, HACD2, HCFC1, HEPH, HERC3, HES5, HEXD, HGD, HGSNAT, HIBCH, HIPK1, HIPK3, HK2, HLA-DRB5, HMGCL, HSD17B8, HSP90AA1, HSP90AB1, HSP90B1, HSPA1L, HSPA4, HSPA4L, HSPA5, HSPA8, HSPB1, HSPD1, HSPH1, ID1, IDH2, IDNK, IDUA, IFIH1, IFNAR1, IGF1R, IL10RA, IL17D, IL17RC, IL1B, INSR, IQGAP1, IRAK2, IRAK3, ISG15, ITCH, ITGA10, ITGA2B, ITGA8, ITGAV, ITGB8, KAT6A, KCNJ8, KIDINS220, KIF5B, KIF5C, KLHL13, KMT2E, KSR2, LAMP2, LATS1, LDHD, LIFR, LILRA4, LIMD1, LIN9, LMAN1, LPAR3, LPCAT3, LPGAT1, LRTOMT, MALT1, MAN1B1, MAN2C1, MAP3K1, MAP3K13, MAP3K2, MAP3K7, MAPT, MAT2A, MCCC2, MCU, MECR, MED1, MGAT4A, MGAT4C, MGAT5, MITF, MKNK2, MLLT3, MOB1A, MRC2, MT1A, MTHFD2, MTHFD2L, MTMR2, MYL5, MYO10, NAMPT, NAPRT, NBN, NCBP1, NCOA3, NCOA4, NDUFA7, NEDD4, NEU4, NFATC3, NFKB1, NGFR, NHLRC1, NIT2, NKX3-1, NQO1, NSD3, NT5C, NT5M, NTNG2, OAS1, OPLAH, ORC4, P2RY12, P4HA1, P4HA2, PAK2, PALS1, PANK1, PAPOLA, PAPOLG, PBX1, PBX3, PCBD2, PCF11, PCGF5, PCK2, PDGFRA, PDIA6, PEMT, PEX10, PEX11G, PEX12, PEX16, PEX5L, PEX7, PGAP1, PGM2, PHKG1, PIAS1, PIK3AP1, PIK3CA, PIK3CG, PIKFYVE, PKN2, PLA2G4C, PLA2G6, PLCB4, PLCD3, PLD1, PLD2, PLD4, PLOD3, PLPP3, PLTP, PNLDC1, PNMT, PNPLA7, POLD4, POMK, PPAT, PPCDC, PPID, PPM1A, PPM1D, PPOX, PPP1R12A, PPP1R12B, PPP1R14A, PPP1R15A, PPP1R1B, PPP1R3B, PPP2R2A, PPP4R3A, PPP4R3B, PRKAR1A, PRODH, PSD2, PSD4, PTCH2, PTEN, PTGES3, PTGS2, PTPN11, PTPRJ, PYCR2, PYCR3, PYDC1, QDPR, RABEP1, RAD50, RAMP2, RAPGEF5, RASAL1, RASSF2, RB1, REL, RELA, RFXANK, RGS2, RICTOR, RIF1, RIN1, RNASEL, RNF152, ROBO3, ROCK1, RORA, RPS6KB1, RYR3, SACM1L, SAMHD1, SARDH, SC5D, SDS, SEMA3B, SEMA3E, SEMA3F, SEMA7A, SERPINE1, SESN2, SETD7, SHARPIN, SIK2, SIRT1, SLC27A3, SLC38A3, SLC39A4, SLC44A2, SLC9A3, SMAD5, SMC1A, SMG1, SMG7, SMO, SOAT1, SORT1, SOS1, SPART, SPOPL, SPR, SREBF1, SRGAP1, SRPK1, SSH1, SSH2, ST6GALNAC1, STAG1, STAG2, STAM2, SUCLG2, SUGT1, SUV39H2, TAF3, TAF6L, TAOK1, TBPL1, TEAD4, TENT4B, TFDP2, THBS3, TIRAP, TM7SF2, TNFAIP3, TNFRSF10A, TNFRSF14, TNFSF10, TP53BP1, TPR, TRAF6, TRIM25, TRIM5, TRIP12, TRPC5, TRPM7, TRPV6, TST, TXNDC5, TXNRD1, UBA7, UBE2D3, UBQLN1, UGCG, UPF2, USP8, WASHC4, WASL, WDR33, WNT7B, WWP1, XBP1, XIAP, XPO1, XRN1, YES1, YOD1, YWHAQ, ZBTB16

Column: Table_3.XLSX-PATHWAY_ANALYSIS_REACTOME-Unnamed_3
Caption: in entorhinal cortex (Supplementary Table 2); 2,196 changes in gray matter of temporal cortex (**Supplementary Table 3**)  Click here for additional data file
Genes (722): AASS, ABHD14B, ACACB, ACADS, ACAN, ACBD3, ACBD4, ACOT11, ACOT2, ACOX2, ACSBG1, ACSF2, ACSL1, ACSS1, ACVR2B, ACY3, ADAM17, ADAM19, ADAMTS10, ADAMTS13, ADAMTS2, ADAMTS9, ADAT2, ADCY4, ADHFE1, ADIRF, ADM, ADSS1, AEBP2, AFF4, AGO2, AGO3, AGPS, AGT, AHR, AK8, AK9, AKR1A1, AKR1C1, AKR1C2, AKR7A3, AKR7L, ALDH1A1, ALDH3A2, ALDH4A1, ALDH7A1, ALOX5AP, AMD1, AMDHD2, AMT, ANGPT2, AOC3, AP1G1, AP3M1, AP4E1, APAF1, APC, APOM, APRT, AR, ARG2, ARHGAP1, ARHGAP12, ARHGAP24, ARHGAP6, ARHGEF12, ARHGEF6, ARHGEF7, ARID4A, ARID5B, ARIH1, ARSI, ARSK, ARSL, ASAP1, ASL, ASXL2, ATF1, ATF2, ATF3, ATF6, ATP1B2, ATP1B3, AZIN2, BBOX1, BBS9, BCAT1, BCKDHB, BCKDK, BHMT2, BLM, BMAL1, BMP2, BMP7, BMPR2, BUB3, C5, CA14, CA4, CALCRL, CARNMT1, CARNS1, CBL, CBLL1, CCNT1, CCP110, CCS, CCT4, CCT5, CCT6A, CCT6B, CD163, CD274, CD2AP, CD44, CD47, CDH1, CDK12, CDK6, CEP131, CEP135, CEP164, CEPT1, CERS6, CERT1, CES2, CES3, CFP, CHCHD6, CHDH, CHEK1, CHMP6, CHN2, CHST7, CKMT2, CLINT1, CLTCL1, CLVS1, CNOT4, CNOT6, CNOT6L, COL7A1, COL9A3, COPS2, CPD, CPM, CPNE6, CPS1, CPT2, CRABP1, CREB1, CREB3L4, CREBBP, CREBRF, CRK, CRY1, CRYL1, CTNNBIP1, CXCL8, CXCR4, CYB5R1, CYB5R3, CYGB, CYLD, CYP11A1, CYP2C8, D2HGDH, DCP1A, DCTN4, DCTN5, DDX21, DDX6, DEGS2, DEK, DHFR2, DHODH, DHX58, DIS3, DLG1, DLG2, DMGDH, DNAJA1, DNAJA4, DNAJB1, DNAJB6, DNAJC3, DNMT3B, DNPH1, DR1, DSE, DSEL, DUS2, EEFSEC, EFEMP1, EFEMP2, EIF2AK2, EIF2AK3, EIF4E, EIF4E3, EIF4G2, ELF1, ELL2, ELOVL6, ENAH, ENTPD2, ENTPD4, EPHX2, EPS15, ERBB2, ERO1B, ESYT3, ETFB, ETNK1, ETNPPL, ETS1, EXOC5, EXTL1, EYA3, EYA4, FAAH, FAAP100, FAAP20, FADS2, FAH, FAM13B, FAN1, FANCC, FANCG, FBXW11, FCGR2A, FER, FGF22, FGFR3, FITM2, FKBP4, FLT1, FOLH1, FOLR2, FOS, FOXK1, FPGS, FUOM, FYTTD1, G6PC3, GABPA, GABPB1, GALE, GALK1, GALT, GAMT, GAPVD1, GAS2, GATAD2B, GBE1, GBP1, GCDH, GFPT2, GGT5, GLB1L, GLI3, GNAQ, GNB4, GOLGB1, GPAA1, GPD1, GPT, GPT2, GPX7, GRB10, GRIN2C, GSS, GSTA4, GSTM5, GSTZ1, GTF2A1, GTF2E2, H2AC25, H2BC26, H2BC5, HACD2, HBB, HCFC1, HEMK2, HEPH, HGD, HGSNAT, HIBCH, HIP1, HIPK1, HIVEP3, HK2, HLA-DRB5, HMGCL, HNRNPC, HSD17B8, HSP90AA1, HSP90AB1, HSP90B1, HSPA1L, HSPA4, HSPA4L, HSPA5, HSPA8, HSPB1, HSPD1, HSPH1, ICAM3, ICAM5, ID1, IDH2, IDUA, IFI27, IFI35, IFI6, IFIH1, IFNAR1, IGF1R, IL10RA, IL11RA, IL17RC, IL1B, INO80D, INSR, INTS14, INTS7, IQGAP1, IRAK2, IRAK3, ISG15, ITCH, ITGA10, ITGA2B, ITGA8, ITGAV, ITGB3BP, ITGB8, ITSN2, JADE2, JMJD6, JMY, KAT6A, KCTD15, KDM5A, KDM7A, KIDINS220, KIF5B, KIF5C, KMT2E, KNTC1, KPNA3, KRABD3, LCN12, LFNG, LHPP, LIFR, LIMD1, LIMS1, LIMS2, LIN7B, LOXL1, LPCAT3, LPGAT1, LRIG1, LSR, LY6H, MALT1, MAN1B1, MAN2C1, MAP3K1, MAP3K7, MAPT, MASP1, MAT2A, MCCC2, MECR, MED1, MED13, MED29, MFAP3, MFAP4, MGA, MITF, MLLT3, MMAA, MSR1, MST1, MT1A, MTF1, MTHFD2, MTHFD2L, MTMR2, MTRR, MYBL1, MYO10, MYO9A, NAMPT, NAPRT, NBN, NCAN, NCBP1, NCOA3, NCOA6, NDUFA7, NDUFAF3, NEDD4, NEU4, NFATC3, NFIB, NFIC, NFIL3, NFKB1, NGFR, NHLRC1, NMRAL1, NPC1, NQO1, NR1D2, NR2C2, NR3C1, NR4A2, NSD3, NT5C, NT5M, NTNG2, NUDT18, NUDT9, NUP50, NUP58, OAS1, OMD, OPLAH, OSGEP, OTULIN, PAG1, PAK2, PALS1, PANK1, PAPOLA, PBRM1, PCF11, PCGF5, PCK2, PDGFRA, PDIA6, PDPR, PDS5A, PDS5B, PELI1, PELI2, PEMT, PEX10, PEX12, PEX7, PGAP1, PGM2, PHAX, PHC3, PHKG1, PIAS1, PIGZ, PIK3AP1, PIK3CA, PIK3CG, PIKFYVE, PKN2, PLA2G4C, PLA2G6, PLAAT4, PLAUR, PLCB4, PLCD3, PLD1, PLD2, PLD4, PLEKHA1, PLEKHA3, PLPP3, PNMT, PNPLA7, POLD4, POLDIP3, POLL, POLM, POP5, PPAT, PPCDC, PPID, PPM1A, PPM1D, PPM1K, PPOX, PPP1R12A, PPP1R12B, PPP1R14A, PPP1R15A, PPP4R2, PRKAR1A, PRODH, PSMB10, PTEN, PTGES3, PTGS2, PTPN11, PTPRJ, PUS3, PYCR2, PYCR3, PYGO1, QDPR, RAD50, RAD52, RAMP2, RANBP2, RB1, RBBP5, RBP1, RCC2, RCOR1, REL, RELA, REPS1, RGS11, RHOT1, RHOT2, RHPN1, RHPN2, RICTOR, RIDA, RIF1, RNASEL, RNF111, RNF152, RNF168, RNF2, RNF43, RNLS, ROCK1, RORA, RPRD1A, RPRD2, RSPO4, RTN4RL2, S100A1, S100B, SACM1L, SAMD8, SAMHD1, SARDH, SC5D, SCARB2, SDC3, SDS, SELL, SEMA3E, SEMA7A, SENP5, SERPINE1, SESN2, SETD7, SHARPIN, SHPRH, SIRT1, SIRT4, SLC12A2, SLC13A3, SLC13A5, SLC15A2, SLC16A1, SLC22A6, SLC24A2, SLC25A18, SLC27A3, SLC2A10, SLC2A3, SLC35B2, SLC37A4, SLC38A2, SLC38A3, SLC38A5, SLC39A4, SLC44A2, SLC6A11, SLC6A12, SLC8B1, SLC9A3, SLCO1C1, SLX4, SMAD5, SMARCA5, SMARCC1, SMC1A, SMC4, SMO, SNAPC3, SOAT1, SOD3, SORT1, SOS1, SOX17, SPON1, SPPL2B, SPR, SPRED1, SPRN, SRD5A3, SREBF1, SRGAP1, ST13, ST6GALNAC1, STAG1, STAG2, STAM2, STARD7, STIP1, SUCLG2, SUGT1, SURF1, SUV39H2, TAF1A, TAF3, TAF6L, TAOK1, TBC1D8B, TCF12, TCP1, TEAD4, TFAP2C, TFDP2, THBS3, TIAL1, TIRAP, TM7SF2, TMEM129, TMPO, TNFAIP3, TNFRSF10A, TNFRSF10D, TNFRSF12A, TNFRSF14, TNFSF10, TNKS, TNKS2, TNPO1, TNRC6B, TOP1, TP53BP1, TPR, TRAF6, TRIM2, TRIM22, TRIM25, TRIM45, TRIM5, TRMT13, TSLIG2, TST, TTC8, TTPA, TUBGCP4, TXNDC5, TXNRD1, TYW2, TYW3, UBA7, UBE2D3, UBN1, UBQLN1, UGCG, UHRF2, USP12, USP18, USP37, USP8, VAMP4, VPREB3, WAC, WASL, WDR33, WWP1, XAF1, XBP1, XIAP, XPO1, XRCC1, XRCC3, XRN1, YES1, YIF1A, YOD1, YWHAQ, ZC3H8, ZKSCAN8, ZNF141, ZNF221, ZNF234, ZNF317, ZNF334, ZNF33A, ZNF33B, ZNF354C, ZNF398, ZNF420, ZNF426, ZNF429, ZNF431, ZNF446, ZNF460, ZNF483, ZNF486, ZNF510, ZNF517, ZNF565, ZNF569, ZNF585A, ZNF596, ZNF614, ZNF615, ZNF638, ZNF688, ZNF770, ZNF772, ZNRF3

Column: Table_3.XLSX-PATHWAY_ANALYSIS_PANTHER-Unnamed_3
Caption: in entorhinal cortex (Supplementary Table 2); 2,196 changes in gray matter of temporal cortex (**Supplementary Table 3**)  Click here for additional data file
Genes (117): ACVR2B, ADCY4, ALDH1A1, ALDH3A2, ALDH4A1, ALDH7A1, ALOX5AP, ANGPT2, APAF1, APC, ARHGAP1, ARHGAP12, ARHGAP6, ASL, ATF1, ATF2, ATF3, ATF6, BMP2, BMP7, BMPR2, C5AR1, CCR10, CDH1, COL20A1, CPS1, CREB1, CREB3L4, CREBBP, CRK, CX3CR1, CXCL8, CXCR4, DHFR2, DHODH, DUSP1, DUSP16, DUSP19, EARS2, EIF2AK2, EIF4E, ELF1, ETS1, FBXW11, FOS, FPGS, GABPA, GALE, GALK1, GALT, GLI3, GNAQ, GNB4, GTF2A1, GTF2E2, GUCY1A1, GUCY1A2, HK2, HSPA1L, HSPA5, HSPA8, HSPB1, IFNAR1, IGF1R, INSR, IRAK3, ITGAV, MAP3K1, MAP3K2, MAP3K7, MKNK2, MOB1A, NFATC3, NFKB1, NR2C2, PAK2, PDGFRA, PIK3CA, PIK3CG, PKN2, PLA2G4C, PLCB4, PLD1, PLD2, PPM1D, PPOX, PRKAR1A, PTEN, PTGS2, PTPN11, RB1, REL, RELA, RGS2, ROCK1, RPS6KB1, RSAD1, RYR3, SERPINE1, SIRT1, SMAD5, SMO, SNIP1, SOCS7, SOS1, SRGAP1, TBPL1, TCF4, TIRAP, TNFAIP3, TNFRSF10A, TNFRSF10D, TNFSF10, TRAF6, WNT7B, XIAP, YES1

Column: Table_3.XLSX-PATHWAY_ANALYSIS_WIKI-Unnamed_3
Caption: in entorhinal cortex (Supplementary Table 2); 2,196 changes in gray matter of temporal cortex (**Supplementary Table 3**)  Click here for additional data file
Genes (461): AASS, ABL2, ACACB, ACADS, ACOT2, ACOX2, ACSBG1, ACSF2, ACSL1, ACSS1, ACVR2B, ADAM17, ADAM19, ADAMTS9, ADCY4, ADHFE1, ADM, AEBP2, AGO2, AGPS, AGT, AHR, AHSA1, AKR1A1, AKR1C1, AKR1C2, ALDH1A1, ALDH3A2, ALDH4A1, ALDH7A1, ALOX5AP, AMT, ANGPT2, AOC3, APAF1, APC, APOBEC3G, AR, ARCN1, ARG2, ARHGEF6, ARHGEF7, ARID5B, ASAP1, ASCL1, ASL, ATF1, ATF2, ATF3, ATF6, ATRX, BCAT1, BCLAF1, BHMT2, BLM, BMAL1, BMP2, BMP7, BMPR2, BOC, BRD4, BUB3, C5, C5AR1, CAB39, CALD1, CAND1, CAPN7, CAVIN3, CBL, CBLB, CCN1, CCNT1, CCP110, CCS, CD274, CD44, CDH1, CDH19, CDK6, CEBPG, CEP164, CEPT1, CERS6, CES3, CFP, CHDH, CHEK1, CKS2, CLTCL1, COL9A3, CPS1, CPT2, CREB1, CREB3L4, CREBBP, CRIP2, CRK, CRY1, CSNK1G3, CST3, CTCF, CXCL8, CXCR4, CYLD, CYP11A1, CYP2C8, D2HGDH, DCP1A, DDX3X, DEAF1, DEGS2, DHFR2, DHODH, DHX58, DLG1, DMGDH, DNAJA1, DNAJB4, DNAJC3, DNMT3B, DRD4, DUSP1, DUSP16, DYRK1A, ECHDC2, EEFSEC, EIF2AK2, EIF2AK3, EIF4E, EIF4G2, ELOVL6, ENAH, EPHX2, EPS15, ERBB2, ETNK1, ETS1, FAAH, FADS2, FAH, FBXW11, FER, FGF22, FGFR3, FJX1, FKBP4, FLT1, FOLH1, FOLR2, FOS, FOXN3, G6PC3, GABPA, GABPB1, GAMT, GBP1, GCDH, GGT5, GIPC1, GLI3, GNAQ, GNB4, GPD1, GPT, GPT2, GPX7, GRB10, GRIN2C, GSS, GUCY1A1, GUCY1A2, GXYLT1, HAP1, HBB, HCFC1, HES5, HGD, HIBCH, HIPK1, HK2, HLA-DRB5, HMBOX1, HMGCL, HSP90AA1, HSP90AB1, HSP90B1, HSPA1L, HSPA5, HSPA8, HSPB1, HSPD1, ICAM3, ID1, IDH2, IFI35, IFI6, IFIH1, IFNAR1, IGF1R, IKBIP, IL10RA, IL11RA, IL17D, IL17RC, IL1B, ING1, INSR, IQGAP1, IRAK2, IRAK3, ISG15, ITCH, ITGA10, ITGA2B, ITGA8, ITGAV, ITGB8, KAT6A, KCNJ8, KDM5A, KIDINS220, KIF5B, KLF6, KLF7, KSR2, LAMP2, LATS1, LDHD, LIFR, LIMD1, LMAN1, LPAR3, MAFF, MALT1, MAP3K1, MAP3K13, MAP3K2, MAP3K7, MAPT, MASP1, MAT2A, MBNL1, MECP2, MECR, MED1, MGA, MITF, MKNK2, MOB1A, MORC3, MPZL2, MSR1, MST1, MT1A, MTF1, MTHFD2, MTHFD2L, MTRR, MYBL1, MYL3, MYL5, NAA15, NAMPT, NAPEPLD, NAPRT, NBN, NCOA3, NCOA4, NCOA7, NEDD4, NEK3, NEXN, NFATC3, NFIB, NFIL3, NFKB1, NGFR, NKX3-1, NOXA1, NPC1, NPY2R, NQO1, NR1D2, NR2C2, NR3C1, NR4A2, NT5C, OAS1, OPLAH, ORC4, P4HA2, PAK2, PBRM1, PBX1, PBX3, PBXIP1, PCK2, PDGFRA, PDIA6, PELI1, PELI2, PEMT, PEX10, PGM2, PHF6, PIAS1, PIK3AP1, PIK3CA, PIK3CG, PKN2, PLA2G4C, PLA2G6, PLAUR, PLCB4, PLCD3, PLD1, PLD2, PLOD3, PLPP3, PLTP, PNMT, POLD4, PPID, PPM1A, PPM1D, PPP1R12A, PPP1R12B, PPP1R14A, PPP1R15A, PPP2R2A, PPP4R3A, PPP4R3B, PRKAR1A, PRRC2C, PTCH2, PTEN, PTGES3, PTGS2, PTPN11, PTPRJ, PUM2, PYCR3, RAD50, RAD52, RAMP2, RAPGEF5, RASAL1, RB1, RBM12B, REL, RELA, RGS1, RGS11, RGS16, RGS2, RGS20, RHPN2, RICTOR, RIF1, RIN1, RNASEL, RNF111, RNF168, RNF6, ROCK1, RORA, RPS6KB1, RRAD, RYR3, SAMHD1, SARDH, SC5D, SCUBE2, SDS, SELENBP1, SERPINA5, SERPINE1, SESN2, SETD7, SIRT1, SIRT4, SLC16A1, SLC2A3, SLC39A4, SLC9A3, SLCO1C1, SMAD5, SMC1A, SMO, SNIP1, SNTA1, SOAT1, SOCS7, SOD3, SORT1, SOS1, SOX17, SP4, SPIRE1, SPOPL, SPRED1, SREBF1, SRPK1, SSH1, SSH2, SSPN, STAG1, STAG2, STAM2, STIP1, STK38L, SUGT1, SUV39H2, TAOK1, TCF4, TEAD4, TFDP2, TFPI, THBS3, TIFA, TIRAP, TLK2, TM7SF2, TMOD3, TNFAIP3, TNFSF10, TNKS, TNKS2, TNS1, TOP1, TP53BP1, TPR, TRAF6, TRIM22, TRIM25, TRIM5, TXNDC5, TXNRD1, UBE2D3, UGCG, USP8, WASL, WDCP, WNT7B, WWP1, XAF1, XBP1, XIAP, XRCC3, YBX3, YES1, YWHAQ, ZBTB16, ZC3H15, ZFR, ZFX, ZIC5, ZMPSTE24, ZMYND8, ZNF318
